Paper: PMC6689995
Gene lists read by software from the paper's tables and supplementary files (Rummagene). Names were converted to human gene symbols, whatever the organism studied; row order is not kept.

Column: Table_4.xlsx-Sheet1-Unnamed_1
Caption: et al., 2013 and encoded a protein similar to one of known function ( **Supplementary Table 4**)  Click here for additional data file
Genes (12): B2M, RFK, MT-ND4L, TSACC, OXCT2, SPACA5, KCTD1, CIMAP1A, ERGIC3, SAA1, DPYD, BPIFB1

Column: Table_12.xlsx-Sheet1-Supplementary_Table_12_Buffalo_and_sheep_forestomach_cluster_comparison
Caption: of these genes along with the relevant sheep or buffalo cluster is found in **Supplementary Table 12**  Click here for additional data file
Genes (91): SLC6A4, PKP1, RAB25, KLK13, COL17A1, ECM1, EPHA1, TPRG1, CA1, SACK1C, GRHL3, POU2F3, LYPD5, SACK1G, VSIG8, SERPINB5, MPZL2, TGM1, PAX9, GLRX, TP63, TMEM79, IMPA2, PLA2G4E, BNIPL, SPINK5, CIDEA, SOWAHC, CBR3, TMPRSS13, VSIG10L, PRDX6, KRT5, KRT78, DSG3, AQP5, GSR, HR, TMPRSS11A, PGLYRP4, DSP, QPCT, PITX1, IL20RB, IL36A, SFN, ADGRF4, GJB2, PPIF, PKP3, OTUB2, A2ML1, KRT23, DSC2, GPR87, PERP, IVL, OVOL1, KRT14, TMEM40, SIRT6, KRT15, IL38, LYPD2, ENDOU, PGLYRP3, KRT80, TPMT, TGM3, DENND2C, IL36RN, SLC9A3, SERPINB13, SMPDL3B, EVPL, ZNF750, SLC25A21, SERPINB4, TRIM29, TGM5, KRT6A, LYPD3, ETHE1, ACSF2, DAPL1, LGALS7B, KRT17, TMPRSS11D, GJB6, GRHL1, S100A2

Column: Table_12.xlsx-Sheet1-Unnamed_1
Caption: of these genes along with the relevant sheep or buffalo cluster is found in **Supplementary Table 12**  Click here for additional data file
Genes (154): TMPRSS11D, KCTD1, NCOA6, ALOX15B, MUC21, TPRG1, TP53I13, CD177, HEBP2, TMPRSS11E, NIPAL2, SACK1C, PADI1, IL36R, CHP1, TACSTD2, PNLIPRP3, JUP, PARD6G, OR51E1, SLURP1, KRT23, PCBD2, MAB21L4, EDAR, EVPL, ECM1, GJB6, MPZL3, GSDMC, INAVA, KCTD5, PPL, GGT6, CYP4F22, EPHA1, EFS, EPHB3, DUSP14, ANXA1, SERPINB5, SERPINB12, S100A2, PLCD1, OVOL1, SYTL1, LYPD6, RNF39, PITX1, TMPRSS13, BNIPL, C1orf116, ZBTB7C, KRT15, PERP, PGLYRP4, ZNF185, PRSS27, TMPRSS11A, SDR16C5, COL17A1, LPIN3, PDLIM2, GRHL3, SLC34A3, WNT10A, PKP3, PRSS22, MARCHF3, DENND2C, GRHL1, S100A16, DUOX1, NECTIN1, PHLDA3, PTGR1, SACK1G, DLK2, PTK6, ASPRV1, VAX2, SOWAHC, C6orf132, NECTIN4, UPK3B, TRIM62, CRNN, HOPX, ECHDC1, SCEL, KRTDAP, ZNF750, VTCN1, ARRDC4, REEP4, SPNS2, ESD, SPINK5, CLIC3, TRIM29, NCCRP1, ATG9B, RARG, SFN, EPS8L1, EMP1, ATP12A, AQP3, KRT5, ADGRF4, RGS12, TMEM40, PPP1R13L, ATP6V1B1, LYPD3, SPRR3, GPR87, KLC3, KCTD11, TPMT, TP63, ANKRD35, MPZL2, SOX15, DSG3, LCN10, KRT80, AVPI1, TGFA, FAM110A, TMPRSS11B, GJA1, DSP, CNFN, TUFT1, LPAR6, CEACAM19, PSORS1C2, DAPL1, BPIFB6, CLCA2, RHOV, PGLYRP3, SNX31, LYPD2, SH2D4A, CLDN17, EPHX3, KRT78, PLEKHN1, PHLDB3, RAPGEFL1, DSC2, SULT2B1

Column: Table_12.xlsx-Sheet1-Unnamed_2
Caption: of these genes along with the relevant sheep or buffalo cluster is found in **Supplementary Table 12**  Click here for additional data file
Genes (44): ZNF750, TPMT, KRT78, DSG3, DENND2C, TRIM29, KRT23, ECM1, TP63, EPHA1, GJB6, PGLYRP4, TMPRSS13, SERPINB5, PITX1, EVPL, PGLYRP3, DAPL1, TMEM40, GRHL3, SOWAHC, S100A2, MPZL2, TMPRSS11D, PERP, OVOL1, COL17A1, KRT80, TPRG1, GRHL1, SPINK5, SACK1G, DSC2, TMPRSS11A, DSP, GPR87, PKP3, SACK1C, SFN, KRT15, BNIPL, KRT5, LYPD2, LYPD3

Column: Table_12.xlsx-Sheet1-Unnamed_5
Caption: of these genes along with the relevant sheep or buffalo cluster is found in **Supplementary Table 12**  Click here for additional data file
Genes (47): KLK13, KRT14, LGALS7B, SERPINB13, CIDEA, KRT17, PRDX6, PAX9, PPIF, POU2F3, IL36A, TGM1, QPCT, ADGRF4, SERPINB4, SMPDL3B, CA1, LYPD5, RAB25, GJB2, TGM5, ETHE1, PLA2G4E, ACSF2, CBR3, OTUB2, IVL, TGM3, IL20RB, ENDOU, VSIG10L, IL36RN, GSR, KRT6A, SLC9A3, VSIG8, IMPA2, AQP5, GLRX, A2ML1, TMEM79, SLC6A4, PKP1, SIRT6, SLC25A21, HR, IL38

Column: Table_12.xlsx-Sheet1-Unnamed_8
Caption: of these genes along with the relevant sheep or buffalo cluster is found in **Supplementary Table 12**  Click here for additional data file
Genes (110): ZBTB7C, NIPAL2, LPIN3, ARRDC4, PCBD2, SULT2B1, RGS12, PPP1R13L, C6orf132, RHOV, NECTIN4, CNFN, PHLDB3, KLC3, PPL, GGT6, ZNF185, MARCHF3, TACSTD2, PHLDA3, SLURP1, MPZL3, GSDMC, TP53I13, ASPRV1, SOX15, CRNN, MUC21, LCN10, ATG9B, MAB21L4, SERPINB12, PRSS27, ATP12A, HEBP2, AVPI1, ECHDC1, ADGRF4, NCOA6, PNLIPRP3, TUFT1, OR51E1, HOPX, INAVA, SLC34A3, EMP1, TGFA, PARD6G, RNF39, REEP4, EPHX3, VTCN1, SH2D4A, CYP4F22, CD177, NCCRP1, AQP3, ANKRD35, CLIC3, EFS, VAX2, SPRR3, PLEKHN1, KCTD1, FAM110A, CEACAM19, KCTD11, NECTIN1, BPIFB6, CHP1, LYPD6, PLCD1, TRIM62, GJA1, TMPRSS11E, EDAR, SNX31, CLDN17, ESD, JUP, SYTL1, IL36R, ALOX15B, CLCA2, DLK2, UPK3B, PTK6, PSORS1C2, DUOX1, PRSS22, S100A16, RARG, EPS8L1, ANXA1, SPNS2, KRTDAP, WNT10A, EPHB3, DUSP14, C1orf116, PDLIM2, SDR16C5, PTGR1, TMPRSS11B, SCEL, ATP6V1B1, PADI1, LPAR6, KCTD5, RAPGEFL1

Column: Table_7.xlsx-Sheet1-Unnamed_23
Caption: models derived from the StringTie assembly, after applying these filter criteria, is summarized in **Supplementary Table 7**  Click here for additional data file
Genes (154): TKT, EIF4B, GSN, OR51G2, MYBPH, ENTPD7, FFAR4, PCBP2, RPL5, ANKS1B, MAP3K8, FAABTP, BPGM, RPL9, ZNF513, EMX1, FGFR1, DNAJC8, HECTD4, OR2W1, GON4L, ARMCX6, CTSK, WBP1L, GTF2I, NISCH, TMEM59, OR2J3, ZNF516, HAPLN4, SOCS5, TMEM235, ZNF135, TMEM42, PYURF, TPM1, OR6C2, OR7A17, METTL16, SLC25A51, NPM1, RPL27, ZNF23, ATPAF1, ERH, TMEM222, ZNF568, TTC27, BACE1, PNRC2, NKX6-1, RPS10, DNAJA1, RPL23A, OR8B3, ZKSCAN7, ZNF709, PPP1R3B, MAML3, SPTAN1, HMGB3, FLVCR2, SH3RF3, NRTN, ZNF296, SPATS2, ZNF608, OR8K3, DNPH1, NAP1L1, SIKE1, DMD, LEKR1, RPL22L1, TMEM68, ZNF197, SLC35B1, ADK, TMEM174, RNASE7, CTPS2, FOXN3, GPI, C2CD4A, MTHFS, UPF3B, CNTNAP2, KCNA2, ADSL, RNF135, CLTRN, KCTD8, RPL13A, SLC22A6, TMEM45B, ZNF382, GAPDH, STAB1, SELP, DHX37, LIG4, SRPK2, BMP2, KCND2, SLC12A8, EEA1, CMKLR1, FAXC, SRCAP, DHH, KYNU, VIM, RPS15A, TMEM183A, PSMB6, OR10A3, TSC22D1, OR11G2, SOCS1, MOB2, SELENOI, BEX2, ZNF239, ZNF621, UGDH, OSBPL1A, OR8A1, POMP, RBFOX1, TMEM88, PCDH11X, CSAD, SYNM, ARGFX, VNN2, PAQR4, FTL, CCT6A, SEPHS2, REPIN1, AGAP1, ARHGEF10L, SPIN2A, CRAT, DYM, TSTD1, GAL3ST3, EPPK1, PEBP1, FZD3, ZKSCAN5, TMPO, DSP, HTR7
